Paper: PMC6082816
Source: Rummagene, which extracts columns of genes from supplementary tables. Genes are given as human symbols even where the study used another organism, and not in the table's order.

Column: aair-10-555-s002.xls-aair-10-555-s002-Unnamed_4
Caption: identified from the second GWAS. Gene lists are provided in Supplementary Tables S1 and **S2**  Supplementary Table S2A total of 69 SNPs and their annotated genes in the second GWAS used for an over-representation analysis
Genes (67): KIF26B, GRID1, PTPRG, ABCA13, ARHGAP25, RSPO3, SACK1B, IL19, CDH4, SGK1, TRERF1, CGNL1, FGF12, CCDC50, STRN4, FLRT2, UTS2B, SCARA5, PDE8B, STRBP, WWC1, KSR2, RIT2, TOPBP1, CCN6, PTPRM, COX11, ADAMTS12, PNN, DPP10, DYRK4, USP10, ESRRG, PRKAR2B, TNPO3, SNX29, STXBP4, SAMSN1, NKAIN2, ANGPT2, REG1B, PRKDC, MINPP1, PAX9, TECTB, FARP1, ROBO2, NDUFA9, PDE4B, VANGL1, PTPRD, CREM, SLC8A1, PHLDB2, DLG2, FADD, EPHA6, SLCO1B1, CD36, PTPN13, FUT9, MSH3, GRAMD1C, CAPN13, ANO2, WWTR1, APP

Column: aair-10-555-s001.xls-aair-10-555-s001-Unnamed_4
Caption: GWAS and 69 were identified from the second GWAS. Gene lists are provided in **Supplementary Tables S1**  Supplementary Table S1A total of 62 SNPs and their annotated genes in the first GWAS used for an over-representation analysis
Genes (60): DLC1, ABAT, COL22A1, EPHA3, PCDH9, DYNC2H1, EPB42, ZNF155, ARHGAP18, PCMTD1, NTM, RYR2, PXDNL, NXPH1, DSCAM, NECAB1, MAP3K7, ADAM12, KCTD1, SPDYE1, MRPS31, PALM2AKAP2, SLC25A21, ACACA, DNAH14, PLCB1, ARMS2, DDX31, DDX60L, ABTB3, ANGPT2, YIPF7, ERICH6B, JAK1, DNAJC30, PDE7B, ZNF14, HLA-DRA, ERAP2, MTUS1, PDE11A, LDLRAD3, TTC29, VGLL4, CTNNA3, FNDC1, FLI1, ELAVL2, ENOX1, GLI2, BMP7, GALNT17, GALNTL6, VCAN, PDZRN4, CASP10, GPC5, BRINP3, NKAIN2, TRPM8

Column: aair-10-555-s004.xls-aair-10-555-s004-Unnamed_1
Caption: set from the second GWAS were significantly over-represented in the Fas signaling pathway, see **Supplementary Table S4**  Supplementary Table S4Genes significantly over-represented in the Fas signaling pathway
Genes (5): FADD, PRKDC, MAP3K7, PTPN13, CASP10
